Paper: PMC12620204
Source: Rummagene, which extracts columns of genes from supplementary tables. Genes are given as human symbols even where the study used another organism, and not in the table's order.

Column: Table1.docx-0-Supplementary_Table_1_Summary_of_molecular_alterations_and_functional_roles_of_Hippo_pathway_components_in_CC
Genes (11): AMOT AREG CD274 CRB3 FAT1 NEK2 PTPN14 S100A7 TBK1 WWC2 YAP1
